Paper: PMC11176601
Gene lists read by software from the paper's tables and supplementary files (Rummagene). Names were converted to human gene symbols, whatever the organism studied; row order is not kept.

Column: main.nxml-Table_I-Drivergene
Genes (5): KMT2C PALB2 TP53 PIK3CA HRAS
